Paper: PMC11426042
Source: Rummagene, which extracts columns of genes from supplementary tables. Genes are given as human symbols even where the study used another organism, and not in the table's order.

Column: mmc1.docx-1-Gene_name
Genes (8): BROX CBFB CXCL14 FLNB MSTN SRC UPP2 ZFAND5

Column: mmc2.xlsx-Sheet1-gene_name
Genes (179): ABLIM3 ACKR4 ACTB ADAMTS1 ALOX5AP ANGPT2 ANLN AOX1 APOLD1 ARL4C ARSH ASS1 ATP10D BCL2A1 BCO1 BICRAL BLVRA BROX BTG1 C1QB C1QTNF2 CA4 CACNA1C CBFB CCL4 CCN1 CCR4 CD44 CD48 CD74 CD80 CD83 CDC20 CDR2 CEBPD CENPE CHMP6 COL13A1 CORO1C CPN1 CRISPLD2 CSF2RA CTSV CX3CL1 CXCL13 CXCL14 CYBB CYGB DDR2 DOCK10 DUSP4 DUSP5 EGF EPB41L4A EVI2A F5 FADS2 FCER1G FGL2 FKBP10 FLNB FNDC1 FOSL2 FREM2 FYB1 GGT5 GLIPR2 GNG2 GNLY GPR137B GSTA3 HAS2 HEYL HLA-DMA ID3 IFITM5 IGFBP4 IGSF1 IQGAP3 ITGA11 ITGB2 ITPRIP KCNIP1 KCNJ13 KCNT1 KIF15 KLHL24 LAMA5 LCP2 LMNB1 LY96 LYN MAP3K8 MFNG MMP23B MRC1 MST1 MSTN MYO1A MYO1F MYO1G NCF2 NCF4 NDST4 OAF OLFM1 OLFML2B P2RY6 PAG1 PARVA PENK PIK3R5 PLEKHA6 PNPLA8 PRCP PRELP PREX2 PROKR1 PRTG PRUNE1 PSTPIP1 PTPN6 RAC2 RETREG1 RFX2 RGS10 RGS8 RIMBP2 RNASE6 SAMHD1 SEPTIN2 SERPINF1 SERPINF2 SH2D3C SHISA5 SHQ1 SLC16A6 SLC1A6 SLC25A15 SLC26A5 SLC2A6 SLC30A2 SLC38A1 SMC2 SNX20 SOCS3 SOX18 SPI1 SRC SSH2 ST6GALNAC2 STC2 STEAP4 TAGAP TGM4 THEMIS2 TMEM123 TMEM268 TNFRSF1B TOP2A TRIM63 TSHZ2 TTC9 UCP3 UGP2 UHRF1 UPP2 VCAN VDR VSIG4 XDH ZBTB32 ZC3H12D ZFAND2A ZFAND5 ZNF366 ZNF469 ZRANB1 ZYX

Column: mmc4.xlsx-Sheet1-SYMBOL
Genes (39): ABL1 ACKR3 ANGPT1 BMPER CAMK2D CCL1 CCL17 CCL19 CD44 CX3CL1 EGFR F2RL1 FFAR4 FGF10 FGF18 FGF2 FLT4 GAREM1 GLIPR2 GPER1 GPR183 HTR2A HTR2B NOD1 NOX4 PDGFB PDGFD PDGFRB PTK2B PTPN22 RAP1B RASGRP1 RIPK2 SERPINF2 SRC TEK TIPE3 TLR4 TREM2

Column: mmc6.xlsx-Sheet1-SYMBOL
Genes (103): AKT1 ANGPT1 ANGPT2 ATF2 BDNF CACNA1C CACNA1E CACNA1G CACNA1H CACNB2 CACNB3 CACNB4 CACNG7 CDC42 CRKL CSF1 DUSP1 DUSP16 DUSP4 DUSP5 DUSP6 DUSP7 EFNA5 EGF EGFR ELK4 EPHA2 FAS FASLG FGF10 FGF18 FGF2 FGF4 FGFR1 FHL5 FLNA FLNB FLT1 FLT3 FLT4 FOS GADD45A GRAPL HSPA8 IL1R1 IL1RAP IRAK4 JUN KIT KRAS LRTM2 MAP3K1 MAP3K13 MAP3K14 MAP3K8 MAP4K4 MAPK11 MAPK12 MAPK13 MAPK14 MAPK8IP1 MAPK9 MAPKAPK2 MAX MEF2C MST1 MYD88 NF1 NFKB1 NGF NRK NTF3 NUDT6 OSTF1 PAK2 PDGFA PDGFB PDGFD PDGFRB PDGFRL PLA2G4F PRKCB PTPN5 PTPN7 RAC2 RAF1 RALGPS1 RAP1B RAPGEF2 RASGRP1 RASGRP3 RPS6KA2 RPS6KA6 SAMSN1 SASH1 SBNO2 SRF STK3 STK4 TEK TGFB1 TGFB2 TNFRSF1A
